Gene lists read by software from the paper's tables and supplementary files (Rummagene). Names were converted to human gene symbols, whatever the organism studied; row order is not kept.

Genes (5): ACTB, GAPDH, MEF2A, MEF2C, MEF2D
Column: supp_30.20.2297_Supplemental_Figures.pdf-3-Unnamed_0; supp_30.20.2297_Supplemental_Figures.pdf-3-Unnamed_1
Caption: Supplemental Material

Genes (20): CASP8, CAST, CAV1, CAV2, CCL2, CCL3, CCL4, CCL7, CCRL2, CD109, CD248, CD302, CD38, CD40, CDH13, CEBPB, CHST1, CHST11, CHST14, CHST7
Column: supp_30.20.2297_Supplemental_Tables.pdf-0-CASP4
Caption: Supplemental Material

Genes (12): FOXC1, FOXF2, FUT4, GBP2, GBP4, GBP7, GCH1, GCHFR, GIMAP1, GIMAP4, GIMAP5, GIMAP6
Column: supp_30.20.2297_Supplemental_Tables.pdf-1-FOSL2
Caption: Supplemental Material

Paper: PMC5110996
